Paper: PMC11039668
Gene lists read by software from the paper's tables and supplementary files (Rummagene). Names were converted to human gene symbols, whatever the organism studied; row order is not kept.

Column: 41598_2024_60164_MOESM1_ESM.docx-1-Gene
Genes (10): VEGFA SLC2A1 LCN2 GAPDH ABCG2 HIF1A IL6 EGFR NFE2L2 EPAS1
